Paper: PMC7473351
Source: Rummagene, which extracts columns of genes from supplementary tables. Genes are given as human symbols even where the study used another organism, and not in the table's order.

Column: mmc1.docx-0-Gene
Caption: Multimedia component 1
Genes (6): MRC1 TLR1 CD209 ZFP36L1 DUSP1 CXCL10
